Gene lists read by software from the paper's tables and supplementary files (Rummagene). Names were converted to human gene symbols, whatever the organism studied; row order is not kept.

Genes (48): ACO2, AKT1, ALDOA, BAD, CS, DLD, DLST, ENO1, FH, GAPDH, GLS, GLUD1, GLUL, GPI, GSK3B, HK1, HK2, IDH1, IDH2, IDH3A, IDH3G, IRS2, KRAS, LDHA, LDHB, MAP2K1, MAP2K2, MAPK1, MAPK3, MDH2, OGDH, PCK2, PFKL, PFKM, PFKP, PGAM1, PGK1, PIK3C3, PIK3R1, PKM, RAF1, RPS6, SDHA, SDHB, SUCLA2, SUCLG1, SUCLG2, TPI1
Column: FSB2-39-e71340-s002.docx-0-

Paper: PMC12701524
